Gene lists read by software from the paper's tables and supplementary files (Rummagene). Names were converted to human gene symbols, whatever the organism studied; row order is not kept.

Genes (815): ABCA4, ABCB11, ABCD2, ABHD11, ABHD15, ABHD5, ABI3BP, ABLIM3, ACAA2, ACACA, ACADS, ACADSB, ACAT1, ACBD5, ACER3, ACKR4, ACMSD, ACO1, ACP3, ACSL1, ACSM1, ACSM3, ACSM5, ACSS1, ACSS2, ACSS3, ACTN3, ACVR1C, ADAM11, ADAM12, ADAM18, ADAM33, ADAMTS20, ADAMTS5, ADAMTSL2, ADAMTSL4, ADCY5, ADGRB3, ADGRD1, ADGRF5, ADGRG1, ADHFE1, ADIG, ADIPOQ, ADIPOR2, ADIRF, ADORA1, ADRA1A, ADRA2B, ADRB2, ADRB3, ADTRP, AEBP1, AGMAT, AGPAT2, AIFM2, AIFM3, AK2, AKT2, ALAD, ALAS2, ALDH1A2, ALDH1L1, ALDH2, ALDH3A1, ALDH6A1, ALX1, ANKEF1, ANKRD24, ANKRD33, ANKRD33B, ANKS1B, ANO5, AP3M2, APIP, APOE, AQP3, AQP7, AREG, ARHGEF19, ASAH2, ASAP3, ASB5, ASGR1, ASPG, ASPN, ASS1, ATF3, ATF7IP2, ATP2B2, ATP4A, ATP9A, AVPI1, AZGP1, B3GALNT1, B3GNT2, B3GNT6, B4GALT1, BAIAP2L1, BBOF1, BCAM, BCKDHA, BCKDHB, BCL2, BCO1, BICDL1, BIN1, BMP7, BMPER, BNIP3, BTC, BTLA, BTNL9, C1QTNF1, C1QTNF9, C7, CA4, CA9, CACNA1B, CACNA2D3, CACNB4, CALHM2, CAMK1D, CAMK2N1, CAMKK1, CAMKV, CASQ1, CAT, CBS, CCDC197, CCDC85A, CCL16, CCND1, CCND2, CD164L2, CD1E, CD276, CD300LG, CD320, CD79B, CD82, CDH2, CDH20, CDH26, CDHR1, CDHR5, CDK15, CDK18, CDKN2B, CDS1, CEBPA, CEBPB, CERCAM, CERS4, CES4A, CFAP161, CFAP44, CGN, CHCHD10, CHKA, CHP1, CHPT1, CHRNA3, CHST8, CIBAR2, CIDEA, CIDEC, CIT, CITED1, CITED4, CLCN4, CLDN15, CLDN4, CLEC17A, CLEC3B, CLIC5, CLSTN3, CLUH, CNTF, CNTN2, CNTNAP2, COL15A1, COL1A2, COL3A1, COL4A1, COL4A2, COL4A3, COL4A4, COL8A1, CPED1, CPN2, CPT1B, CREB3L3, CRPPA, CRYBA1, CSF3, CSF3R, CSMD2, CSPG4, CSRP3, CTF1, CUX1, CXADR, CXCR2, CYLC1, CYP1A1, CYP2D6, DACT2, DAPK2, DCAKD, DCC, DCLK1, DCN, DDO, DECR1, DEPDC7, DEPP1, DERL3, DGAT1, DGAT2, DIO2, DISP1, DKKL1, DLK1, DLX3, DMXL2, DNASE1L3, DNM1, DPEP3, DPYD, DYDC1, DYSF, EBI3, ECH1, ECHDC3, ECHS1, ECI1, ECM1, EDA2R, EEPD1, EFS, EGFLAM, EGR1, EGR3, EHD3, EHHADH, EIF4EBP1, ELAPOR2, ELF5, ELOVL3, ELOVL6, EMID1, EMX2, ENO3, ENOX1, ENPEP, ENPP6, EPAS1, EPHB6, EPHX1, EPHX2, EPS8L2, ERC1, ERICH4, ESAM, ESYT1, ETFB, ETFDH, ETNPPL, EYA2, F11, F2RL1, F2RL2, FABP4, FABP5, FADS3, FAH, FAM171B, FAM180A, FAM184B, FAM20A, FAM221A, FAM222B, FAM241A, FAM3B, FAM43B, FAM89A, FANK1, FAP, FASN, FAT1, FBLN7, FBXO41, FFAR4, FGF16, FGF18, FGF2, FGF5, FGF7, FGFR2, FGFRL1, FHL1, FITM2, FLRT1, FLRT2, FLT1, FMO1, FMO2, FMOD, FNDC1, FOXN2, FRK, FRMD1, FRMD7, FRRS1, FSTL1, FSTL3, G0S2, GABBR2, GADL1, GAL, GALNT15, GANC, GARIN1B, GASK1A, GASK1B, GATA4, GATA5, GATA6, GCAT, GCDH, GDF5, GDNF, GDPD5, GFPT2, GFRA1, GGN, GHR, GIPC3, GIPR, GJB5, GJC1, GLP1R, GLP2R, GLT8D2, GLYAT, GLYCTK, GNAT3, GPAM, GPAT3, GPC4, GPD1, GPIHBP1, GPM6B, GPR153, GPR156, GPR4, GPR62, GPT2, GPX2, GRIK2, GRIN3A, GSDMB, GSTO2, GYG2, HACL1, HADH, HADHB, HAL, HAPLN4, HAS2, HCAR1, HCAR2, HCRTR1, HHAT, HIF1A, HIF3A, HK2, HMX1, HOOK2, HOXC5, HPGD, HRH1, HS3ST6, HSD17B10, HSD17B12, HSPH1, HTR1B, IFI6, IFIT3, IFT52, IGF1, IGLON5, IGSF9, IL17RB, IL20RA, IL34, IMPDH1, INKA2, IRF4, IRS2, ISL1, ISL2, ISLR, ISM1, ISOC1, ITGA11, ITGA6, ITPKA, JAG1, JCHAIN, JPH1, KAZALD1, KCNA4, KCNA6, KCND3, KCNH1, KCNIP2, KCNJ14, KCNK12, KCNK7, KCTD1, KCTD16, KCTD8, KIRREL2, KLB, KLHL25, KLHL31, KLHL34, KNG1, KRT32, LARGE2, LCN2, LDLRAD3, LEP, LGALS12, LGI1, LHFPL6, LIF, LIPC, LIPE, LMNTD2, LMX1A, LNP1, LNX1, LOXL4, LPAR3, LPIN1, LPIN2, LPL, LRATD1, LRFN5, LRP1B, LRP3, LRRC15, LRRC17, LRRC36, LRRC8B, LRRN4, LRTM3, LSMEM2, LTC4S, LTF, LUZP2, LVRN, MAGI2, MAL2, MAOB, MAP3K15, MAP7, MAPK4, MARCHF10, MAST1, MBNL3, MBOAT1, MBOAT2, MCAM, MCCC2, MCEE, MCIDAS, MDFI, MEDAG, METRNL, MFAP5, MFNG, MGLL, MGST1, MLXIPL, MMP15, MMP27, MMP28, MMP9, MOGAT1, MPC2, MPP1, MROH2B, MRPS6, MS4A1, MSRB1, MST1R, MSTN, MTUS2, MUC1, MUC20, MYH14, MYO10, MYO5B, MYOC, MYRF, MZB1, NALF2, NAT8, NCCRP1, NCKAP5L, NDUFS7, NEB, NEFL, NEIL3, NES, NFASC, NHERF2, NHSL1, NIPSNAP1, NKX3-2, NLGN4X, NME4, NME9, NMUR1, NNAT, NOS2, NOVA1, NOX5, NPHS2, NPR3, NR4A1, NR4A3, NRL, NRTN, NRXN1, NSG1, NTN4, OBSCN, OLFM2, ORMDL3, OSM, P2RY12, P2RY2, PADI1, PADI3, PALM, PARD6B, PARP3, PC, PCBD1, PCCB, PCDH19, PCDH7, PCDH9, PCK1, PCK2, PCOLCE2, PDE1B, PDE3B, PDGFRL, PDP2, PDZD2, PEX11A, PEX19, PFKFB1, PFKFB3, PFKFB4, PFKP, PGLYRP2, PGM3, PHEX, PHLDA1, PHYH, PHYHD1, PKHD1L1, PLCE1, PLIN1, PLIN4, PLIN5, PLOD2, PLPPR2, PM20D2, PNPLA2, PNPLA3, POSTN, POU2AF1, PPARG, PPIF, PPIP5K1, PPP1R14D, PPP1R1B, PRAG1, PRDM6, PRKAR2B, PROCR, PROKR2, PROS1, PRR5L, PRRX1, PRXL2A, PSPH, PTCH2, PTGDR, PTGER3, PTHLH, PTPRR, PTPRS, PTPRT, PTX3, PTX4, PXMP2, RAB3B, RAB3IL1, RADIL, RAPGEF4, RASL11B, RBP4, RBPMS, RDH10, RECK, REEP6, RERG, RGCC, RGL3, RGS3, RGS5, RGS6, RHBG, RIC3, RIMS3, RNF112, RNF128, RNF180, ROBO2, ROBO3, RPGRIP1, RPRM, RTL1, RXRG, RYR1, S100B, SACK1D, SAMD11, SCD, SCEL, SCN7A, SDCBP2, SDR16C5, SDR42E1, SDSL, SEC14L3, SELENBP1, SEMA3B, SEMA3C, SEMA3D, SEMA7A, SERAC1, SERHL2, SERP2, SERPINB5, SERPINF1, SESN2, SFXN3, SGK2, SGPL1, SH2D4B, SHC2, SHISA3, SHROOM3, SIGLEC1, SIK1, SIK2, SLC16A2, SLC16A5, SLC1A1, SLC1A3, SLC22A3, SLC24A3, SLC25A1, SLC25A20, SLC25A22, SLC25A33, SLC25A34, SLC27A2, SLC2A4, SLC38A3, SLC39A4, SLC39A8, SLC4A5, SLC4A9, SLC52A3, SLC5A3, SLC67A1, SLC7A10, SLC7A8, SLITRK6, SMIM1, SMOC1, SMPD3, SMPDL3B, SNCG, SOCS2, SORBS1, SORD, SOX6, SPAAR, SPATA6L, SPON1, SPRY4, SPTBN2, SRA1, SRRM4, SSC4D, SSUH2, STEAP1, SVIP, SVOPL, SYNPO2, SYT17, SYT9, TBC1D20, TBX5, TCAIM, TCEAL7, TCEAL9, TCF15, TCF21, TCF23, TCF7, TCF7L1, TCIM, TDRD12, TECR, TENM4, TEX30, TEX9, TFCP2L1, TGM5, THBS3, THBS4, THRSP, THY1, TIMP4, TINAGL1, TIPE1, TLCD3B, TLE4, TMC6, TMEM120B, TMEM132C, TMEM150A, TMEM178A, TMEM236, TMEM255A, TMEM35A, TMEM63C, TMEM88, TMIE, TMSB15B, TMTC2, TNFAIP6, TNFSF11, TNFSF15, TNK2, TNMD, TOM1L1, TP53INP1, TP53INP2, TPST1, TRARG1, TRDN, TRPM2, TRPM6, TRPS1, TSACC, TSKS, TSPAN13, TST, TTC36, TTC9B, TTPA, UBIAD1, UPK1B, UPK3B, UST, VAMP1, VASH2, VEGFA, VEGFC, VGF, VIT, VLDLR, VXN, WDR93, WFS1, WIPF3, WNT10A, WNT10B, WNT2, WT1, XK, XKR4, XPNPEP2, YBX2, YWHAG, ZBED3, ZBTB46, ZCCHC12, ZDHHC13, ZDHHC9, ZFP36
Column: 42003_2023_4523_MOESM3_ESM.xlsx-D10-Unnamed_144
Caption: Across all 250 adipose tissue samples, a total of **1**  Supplementary Data 1-45

Genes (516): A4GALT, ABHD15, ABHD5, ACAA2, ACE2, ACMSD, ACO1, ACOX2, ACSL1, ACSM1, ACSM5, ACSS2, ACSS3, ACTA2, ACTC1, ACVR1C, ADAMTS16, ADAMTS5, ADAMTS6, ADAMTS8, ADAMTSL2, ADCYAP1R1, ADGRB2, ADGRF5, ADGRL4, ADIPOQ, ADRB1, ADRB3, AGMAT, ALDH1A1, ALDH1A2, ALOX15, ALX3, ANKRD50, ANO1, ANXA13, AOX1, APOLD1, ARHGAP28, ARHGEF16, ARHGEF17, ARL6IP1, ASAH2, ASGR1, ATP10B, ATP1A2, ATP6V1C2, B4GALNT3, B4GALNT4, BAG2, BCL11A, BDKRB1, BDKRB2, BFSP1, BGN, BICD1, BMAL2, BNIP3, C7, CA4, CACNA1C, CACNA1D, CACNA1H, CACNA2D2, CADM2, CADM4, CADPS, CALHM3, CALML4, CAMK2G, CAPN3, CARNS1, CASQ2, CASZ1, CAT, CCDC136, CCDC85A, CCDC9B, CCL16, CCN1, CD320, CDCA7, CDH3, CDH7, CDKN2B, CES2, CFAP57, CHODL, CIBAR2, CITED1, CLDN11, CLDN20, CLVS2, CMKLR2, CNTNAP1, COCH, COL21A1, COL23A1, COL24A1, COXFA4L2, CPT1B, CRABP1, CRACD, CRTAC1, CSDC2, CTHRC1, CTNNAL1, CXCR4, CYLC1, CYP11A1, CYP2D6, CYSLTR1, DAAM2, DACT3, DBNDD2, DDHD1, DDIT4L, DDR2, DGAT1, DGAT2, DGKB, DGKG, DKK2, DKK3, DLG2, DLK1, DMD, DMXL2, DNAAF6, DNAJB1, DPF1, DSTN, DUSP1, DUSP14, DUSP2, DUSP3, EFEMP1, EFNA3, EGFL8, EGR1, EHF, EHHADH, ELOVL6, EML1, ENPEP, EPB41L4B, EPHB3, EPHX1, ERICH2, ERO1B, ETFDH, ETNK2, F2RL1, F5, FABP4, FABP5, FAM170B, FAM180A, FAM185A, FAM216B, FBLN5, FBXL22, FBXO32, FCGRT, FER1L6, FFAR2, FFAR3, FGF1, FGF2, FLNA, FLT1, FOLR2, FOS, FOSL1, FOXA3, FOXL2, FOXP2, FRMPD4, FRRS1L, FXYD3, FZD5, GAL, GAS2L3, GDF10, GDNF, GFAP, GJA5, GJC3, GPAM, GPAT3, GPC6, GPD1, GPNMB, GPR156, GPR20, GPR85, GPRIN2, GPT, GRB14, GREM1, GRIN1, GRIP1, GSC, HAS2, HAS3, HCN1, HES4, HES6, HIGD1A, HMCN1, HOXA11, HOXB2, HOXC12, HOXC13, HOXC4, HS3ST2, HSD17B10, HSPA1A, HSPA6, HSPB7, HUNK, IGF1, IL22RA1, ILDR1, IPCEF1, IRAG1, IRF4, IRF8, ITGA7, ITGA8, ITGAL, JAKMIP2, JPH2, JUN, KCNAB3, KCNE4, KCNF1, KCNK2, KCNMB1, KCP, KIAA0319, KLB, KRT18, KRT80, LAMB1, LAMC2, LIPE, LMO3, LMOD1, LMX1B, LONRF1, LPIN1, LPIN2, LPL, LRAT, LRMDA, LRP2, LRP4, LRRC3B, LRRC72, LRRC8E, LRRTM1, LTBP2, LYPD6, MAMDC2, MAP1A, MASP1, MBNL3, MEGF6, MELTF, MEX3B, MFAP3L, MFSD2A, MGST1, MINDY4, MLLT11, MMP11, MPEG1, MRC1, MRGPRF, MROH5, MS4A1, MST1, MSTN, MTMR7, MTUS2, MXRA7, MYBPC3, MYH11, MYL3, MYO7B, MYOCD, MYRF, NAALAD2, NALCN, NCF2, NDRG4, NECTIN1, NEXN, NHS, NID1, NIM1K, NIPSNAP1, NKPD1, NNAT, NOTCH4, NOX4, NPHS2, NPR1, NR4A1, NRGN, NRIP3, NTRK3, NUP62CL, OPN1LW, OSM, P2RX1, P4HA1, PALLD, PC, PCBD1, PCCB, PCDH9, PCK2, PDE3B, PDE4D, PDE5A, PDK4, PDLIM4, PERP, PEX19, PFKFB3, PFKFB4, PGM5, PHF21B, PID1, PIF1, PITPNM3, PKIG, PLA2G4B, PLCH2, PLEKHN1, PLIN1, PLN, PLOD2, PLOD3, PM20D1, PMEL, PNPLA2, POPDC1, POPDC3, POU2F3, POU3F2, PPFIA3, PPP1R12B, PPP1R14A, PPP1R3C, PPP1R3G, PRKAR2B, PRR16, PRR5L, PRRT1, PRRX2, PRSS22, PRSS35, PRUNE2, PRXL2A, PTCHD1, PTGDR2, PTGER4, PTGFRN, PTGIS, PTPRH, PTPRR, PTPRT, PTX3, PWWP3B, PYGB, QPCT, RAB15, RAP1GAP, RASD2, RASL11A, RBM24, RBP4, RDH10, RET, RFX2, RGS1, RGS7BP, RHBDL1, RND2, RNF223, RNF43, RRAD, RYR2, S100A14, S100A2, S1PR3, SACK1F, SBSPON, SCD5, SCNN1D, SDSL, SEC14L3, SELENBP1, SERPINA1, SESN2, SEZ6L2, SGMS2, SH3YL1, SHOC1, SIGLEC1, SIK2, SKAP2, SLC16A5, SLC1A7, SLC20A2, SLC25A15, SLC25A20, SLC26A8, SLC35E4, SLC35G2, SLC39A8, SLC43A3, SLC45A4, SLC4A10, SLC4A5, SLC6A15, SLC7A2, SLC7A8, SLC9A2, SLC9A3, SLMAP, SMIM5, SOD3, SORCS1, SP5, SPATA9, SPEG, SPP1, SPRY3, SPTBN4, SQLE, SRPX2, STAB2, STARD10, STK32C, STKLD1, STMN2, STON1, SUCNR1, SULF1, SVEP1, SVIP, SVOP, TAC1, TACC2, TBC1D20, TC2N, TCF21, TCN2, TENM1, TENM4, TENT5B, TEX11, TF, TGFB1I1, THRSP, TIGAR, TJP3, TLE4, TLL2, TLR7, TM4SF5, TMEM132C, TMEM154, TMEM229A, TMEM236, TMEM252, TMEM38A, TMEM79, TMTC2, TNFSF10, TNFSF13, TNNI3, TNNT2, TNS4, TP53INP1, TPPP, TREX2, TRNP1, TRPC4, TRPM6, TSACC, TSKS, TTC36, TTPA, TUBB2A, TUFT1, UCP2, VASH2, VCAN, VEGFD, VNN1, VSIG4, WDFY4, WNK2, WNT10B, WT1, XPNPEP2, YOD1, ZDHHC13, ZNF385B, ZNF536, ZPBP
Column: 42003_2023_4523_MOESM3_ESM.xlsx-D10-Unnamed_147
Caption: Across all 250 adipose tissue samples, a total of **1**  Supplementary Data 1-45

Genes (301): A2ML1, ACACB, ACER1, ACSBG1, ACTA2, ACTC1, ACTG2, ADGRL1, ALDH3A1, ALDOB, ANKRD22, ANO9, ANOS1, ANXA13, ANXA9, AP1M2, ARHGEF5, ART4, ASPRV1, ATG9B, ATP12A, ATP13A4, ATP2B3, ATP2C2, ATP6V1B1, AWAT2, B4GALNT4, BAG2, BARX1, BARX2, BDKRB1, BDKRB2, BFSP1, BICD1, BMPR1B, BSPRY, C1QL1, CA2, CA8, CACNA1C, CCDC136, CD207, CDH1, CDH17, CES2, CFAP210, CFAP57, CFTR, CGN, CHD5, CHN1, CLDN7, CLGN, CNFN, CNN1, CNTNAP2, COL17A1, COL4A3, COL4A5, COL4A6, CPXM2, CRACDL, CRISPLD1, CXCL14, DAAM2, DES, DGKB, DGKG, DIO2, DIRAS3, DLGAP1, DLX3, DMKN, DMRT2, DNASE1L2, DSP, DUOXA1, EFHC2, EFNA3, ELF3, ELOVL3, ELOVL4, EMILIN1, ENDOU, ENTPD8, EPHA7, EPHB3, EPN3, EPS8L1, ERN2, ESRP2, ESYT3, EVPL, EYA1, FA2H, FAM110C, FAM3B, FAR2, FAT2, FBXL22, FCGBP, FGFBP1, FGFR2, FGFR3, FLG, FLNA, FLNC, FNBP1, FOXF1, FOXF2, FOXL2, FOXQ1, FRRS1L, FXYD3, GATA3, GDF10, GDNF, GGCT, GGT6, GJB3, GJB4, GNA14, GPR20, GPR75, GPRIN2, GRB14, GRHL2, GRIK5, GSDMA, HAND1, HEPACAM2, HIGD1A, HOXA11, HOXD11, HS3ST3A1, IGFBP2, IL1A, IL1R2, IL20RB, INAVA, IRAG1, IRF6, ISLR2, JPH2, KCNA5, KCNAB1, KCNB1, KCNMA1, KLC3, KRT10, KRT18, KRT3, KRT80, KRTDAP, LAD1, LINGO1, LIPH, LRRC1, LRRFIP2, LRRN1, LUZP2, LY6G6C, LYPD3, LYPD5, MALL, MAP7, MAPK13, MEIS1, MEIS2, MELTF, MEST, MFSD2A, MPZL2, MTMR7, MYH11, MYO15B, NANOS1, NCCRP1, NCS1, NECTIN4, NEK10, NELL2, NGB, NIPAL4, NMB, NR1I2, NTRK3, NXN, PAK6, PCDH10, PDE4D, PDE7B, PDLIM3, PDZRN4, PGLYRP4, PHYHIP, PI3, PITX1, PKP1, PLA1A, PLCB4, PLCH2, PLEK2, PLN, PLS1, POPDC2, PPP1R14C, PPP4R4, PRDM6, PRPH, PRRT1, PRSS36, PSD, PTK6, PTK7, PYGB, RAP1GAP, RASL12, RBPMS2, RCAN2, RGS8, RHBDL3, RIPK4, ROR2, RPTN, RYR3, SACK1G, SAPCD2, SCNN1A, SCNN1B, SDC1, SDCBP2, SDR9C7, SERPINA1, SERPINB12, SERPINB13, SGPP2, SH2D4A, SH3RF2, SLC14A1, SLC1A1, SLC26A3, SLC26A9, SLC28A3, SLC30A3, SLC44A4, SLC45A4, SLC4A3, SLC51B, SLC6A8, SLITRK6, SMIM5, SPEG, SPINK4, SPINK5, SPINT1, SPTSSB, SRRM3, ST8SIA5, STRA6, STX19, SUSD2, SYNC, SYNM, TACR2, TCN1, TFAP2A, TGFA, TGM1, TGM3, THSD7B, TIMP4, TJP3, TMEM132B, TMEM184A, TMEM244, TMEM252, TMEM54, TMEM79, TMPRSS13, TPM1, TRIM29, TRNP1, TRPC4, TRPV6, TSPAN1, TTC39A, TYRO3, UCHL1, VIP, VSNL1, VWC2, WFDC2, WFIKKN2, WIF1, WNT16, WNT5B, WSCD2, ZBTB7C, ZNF185, ZNF750
Column: 42003_2023_4523_MOESM3_ESM.xlsx-D30-Supplementary_Data_30_Gene_list_of_WGCNA_weighted_gene_coexpression_network_analysis_modules
Caption: Across all 250 adipose tissue samples, a total of **1**  Supplementary Data 1-45

Genes (1385): AACS, AANAT, ABCA3, ABCB4, ABCC2, ABCD1, ABCG2, ABCG8, ABHD1, ABHD17C, ABHD8, ABL1, ACAD9, ACAT2, ACER2, ACOX2, ACSL4, ACVR2B, ADAMDEC1, ADAMTS1, ADAMTS5, ADAMTSL1, ADAMTSL3, ADCY8, ADD1, ADGRB3, ADGRE5, ADGRG1, ADNP2, ADRA1B, AFAP1L1, AGBL2, AGBL5, AGRN, AGT, AHCY, AHNAK2, AHSP, AK9, AKAP12, AKAP17A, AKNAD1, ALDH7A1, ALDH8A1, ALG14, AMIGO1, AMMECR1, AMOTL2, ANAPC13, ANAPC15, ANAPC5, ANGEL1, ANGPTL2, ANGPTL8, ANKLE1, ANKRD2, ANKRD29, ANKRD39, ANKRD66, ANKS4B, ANO3, ANP32E, AOX1, AP1B1, AP3B2, AP5S1, APBA2, APBB3, APOF, APOO, AQP1, ARFIP2, ARHGAP23, ARHGAP39, ARHGEF10, ARHGEF17, ARID3B, ARID5B, ARL10, ARL13A, ARL2, ARL9, ARMC9, ARMCX1, ARMCX2, ARMCX4, ARV1, ASB10, ASB12, ASCC1, ASF1A, ASIC1, ASPHD2, ASTN2, ATF3, ATG16L2, ATG4D, ATOX1, ATP5F1C, ATP5F1D, ATP5F1E, ATP5IF1, ATP5MC1, ATP5MF, ATP5MG, ATP5PB, ATP5PD, ATP5PO, ATP6V1F, ATP8B2, ATPAF2, ATRAID, ATXN3, AZU1, B3GAT1, B4GALT2, BAALC, BATF2, BCAP31, BCCIP, BCKDHB, BCL2L12, BCL6B, BCLAF3, BCOR, BDH1, BFSP2, BLVRB, BMF, BMP8B, BNIPL, BOLA3, BRI3, BRINP1, BRSK1, BTBD8, BTG2, C1R, C2CD4B, C8B, CACNA1G, CACNA2D2, CACNB3, CACNG4, CALCOCO1, CALCOCO2, CALR3, CAMK1G, CAMK2G, CAMK2N2, CAMKK2, CAMTA1, CAPN2, CAPRIN2, CARD10, CASTOR2, CBX6, CBX7, CCAR1, CCDC110, CCDC120, CCDC126, CCDC160, CCDC181, CCDC191, CCDC62, CCDC71L, CCDC82, CCL1, CCM2L, CCN1, CCN2, CCN3, CCRL2, CCSAP, CD164L2, CD40, CD9, CDAN1, CDC34, CDC42, CDC45, CDCA7L, CDH2, CDH4, CDHR3, CDHR5, CDK2AP1, CDK5, CDKN2B, CEBPZOS, CELA3B, CENPP, CENPS, CENPX, CEP162, CEP164, CEP250, CEP83, CES4A, CFAP144, CFAP54, CFAP58, CFI, CGREF1, CHCHD5, CHD1L, CHDH, CHID1, CHMP4C, CHRM1, CHRM2, CHRNA1, CHRNB4, CHST2, CIB2, CIB4, CILK1, CILP, CISD3, CITED1, CLDN3, CLIP2, CLPP, CMPK1, CNDP1, CNDP2, CNKSR2, CNKSR3, CNTN4, COA8, COL18A1, COL24A1, COL8A1, COLGALT2, COMTD1, COPG1, COPS5, COQ10A, COQ6, CORT, COX5A, CPE, CPN2, CPT1A, CPVL, CRADD, CRB1, CREB3L2, CRELD2, CRIM1, CRLS1, CSDC2, CSE1L, CSF1, CSF3R, CSPG5, CSRNP1, CSTF3, CTBP2, CTC1, CTDSP2, CTSO, CUTA, CX3CL1, CXCL1, CXCL12, CXCR1, CYGB, DACT1, DAD1, DAP, DAPK1, DBX2, DCAF4, DCTD, DCTPP1, DDX59, DEF8, DELE1, DENND2B, DENND4B, DFFA, DGKA, DGKE, DHFR, DHH, DHX37, DHX38, DIAPH1, DIO1, DIO3, DIPK1B, DLC1, DLG4, DLL1, DMAC2L, DMRTA2, DNAAF6, DNAH5, DNAJB11, DNAJC1, DNAJC15, DNAJC18, DNAJC19, DOC2B, DPH7, DPP3, DRAM1, DRC2, DRD4, DTL, DTYMK, DUOX1, DUOX2, DUSP18, DUT, DVL1, DYDC2, DYNLL1, DYNLL2, DYNLT4, DYRK3, DZANK1, E2F5, EBP, EDA, EDN1, EDNRA, EED, EFCC1, EFHB, EGR3, EHD1, EHD4, EHMT2, EIF3I, EIF4B, EIF5A2, ELANE, ELF4, ELMO1, ELOC, EMC7, ENDOG, ENKUR, ENO1, ENPP2, ENTPD6, EPB41L4B, EPHA1, EPHA2, EPHB1, EPHB6, EPS8, ERAP1, ERF, ERG, ERH, ERICH1, ERLIN1, ESPN, ESRRA, ETFA, ETFB, ETS2, EXOC3L2, EXT1, EZH1, F2RL3, FAAP20, FAM107A, FAM117A, FAM163A, FAM178B, FAM221A, FAM227B, FANCI, FANK1, FARP1, FBLN5, FBXL18, FBXO32, FBXO41, FBXW10B, FCRL6, FCRLB, FFAR2, FGB, FGD3, FGD5, FGF18, FGF23, FGF3, FGL1, FGR, FHL1, FHL3, FHL5, FIGN, FJX1, FKBP6, FLI1, FLYWCH1, FMO1, FMR1, FNDC4, FOS, FOSB, FOSL1, FOXA3, FOXD1, FRAT1, FRMPD1, FSD1L, FUT7, FYN, G6PD, GAB1, GABARAPL1, GABRA2, GABRE, GAL3ST2, GALE, GALNT14, GALNT15, GALNT5, GAPDH, GARNL3, GATA2, GATB, GATM, GDA, GDE1, GDF9, GET3, GFPT2, GGH, GHITM, GHRH, GIGYF1, GJB5, GJC2, GLIPR1, GLO1, GLRX2, GLRX5, GLS, GLTPD2, GNB5, GOLGA7B, GOT1, GPC1, GPC3, GPER1, GPM6A, GPR137B, GPR156, GPR157, GPR173, GPR183, GPRC5B, GPRC5C, GPSM1, GPT, GPX4, GRIN2B, GRK6, GRPEL1, GRTP1, GSS, GSTZ1, GTPBP2, GTSE1, GUF1, HAPLN4, HAS1, HAUS5, HCN3, HDAC7, HDLBP, HECA, HEMK2, HIC1, HIGD1B, HIKESHI, HINT2, HM13, HMG20B, HMGB3, HNRNPA0, HNRNPDL, HNRNPF, HNRNPH3, HNRNPUL2, HOGA1, HOXA10, HOXB2, HOXB8, HOXB9, HOXC12, HOXC9, HPCA, HPDL, HR, HSD17B14, HSD17B3, HSF5, HSPB2, HSPD1, HYAL2, IBA57, ICAM1, ICAM4, ICAM5, ID2, ID4, IDH2, IDH3B, IER2, IER5, IFI44, IFT140, IFT172, IFT38, IFT46, IFT57, IGFBP4, IGSF22, IL10RB, IL13RA2, IL17B, IL17D, IL18RAP, IL1R1, IL2RA, IL4R, IL6, IL6R, ING5, INHBB, INPP5A, INPP5B, INPP5D, INSRR, IPO4, IQCH, IQCK, IRAK1, IRF1, IRF4, ISM1, ISM2, ISOC1, ITGA2, ITGA3, ITGA4, ITIH1, ITIH3, ITPK1, ITPR3, JADE2, JAKMIP2, JAKMIP3, JCAD, JOSD2, JPT1, JUN, JUNB, KATNB1, KCNAB3, KCNK4, KCNQ1, KCNS3, KCP, KCTD19, KCTD21, KGD4, KHK, KHNYN, KHSRP, KIAA2012, KIF13B, KIF26A, KIF26B, KIF3B, KIF3C, KIF6, KL, KLF10, KLF11, KLF2, KLF4, KLF6, KLHL14, KLHL26, KLHL29, KLHL3, KLHL38, KLK1, KMT5A, KPTN, KRABD3, KREMEN1, KRI1, KRT24, KRT32, KRTCAP2, L1CAM, LAMA1, LAMC3, LAMTOR2, LARP6, LASP1, LATS2, LBH, LCN2, LDLRAD3, LETM1, LFNG, LGALS1, LHX6, LIG1, LITAF, LLGL1, LLGL2, LMNTD1, LMNTD2, LONRF2, LPAR6, LPCAT3, LPO, LRFN4, LRG1, LRRC10B, LRRC24, LRRC27, LRRC32, LRRC34, LRRC70, LRRC74B, LRRC8A, LRRC8B, LRRC8E, LRRN4, LSM1, LSM10, LSM11, LTA4H, LTBP2, LTF, LURAP1L, LY6D, LY6H, LYPD6B, LYSET, LZTS3, MAB21L1, MAD2L2, MAFF, MAGI3, MAMLD1, MAN1C1, MAP1LC3C, MAP3K14, MAP3K15, MAP3K7CL, MAP3K8, MAPK1IP1L, MAPK8IP1, MARCKS, MAST3, MAT1A, MAT2A, MCAT, MCEE, MCF2L, MCL1, MCRIP2, MCTP1, MDH1, ME3, MED31, MED4, MEGF6, MEOX1, METTL8, MEX3B, MEX3D, MFHAS1, MFSD6L, MGAT1, MGAT5B, MGST2, MICOS10, MICU1, MIDN, MINDY4, MIP, MLF2, MLLT6, MLXIP, MMAA, MMEL1, MMP14, MMP25, MMRN2, MND1, MNT, MOCS3, MOG, MOK, MOSPD1, MOV10L1, MPV17, MPV17L2, MRPL11, MRPL16, MRPL28, MRPL34, MRPL42, MRPL43, MRPL57, MRPL58, MRPS11, MRPS12, MRPS15, MRPS22, MRPS24, MRPS28, MRPS5, MRPS9, MSH4, MSMO1, MTCH2, MTERF2, MTFP1, MTMR11, MTMR12, MTRF1L, MTSS2, MTX1, MUC1, MVD, MYC, MYCT1, MYL4, MYO15A, MYO3A, MYOZ3, MYPOP, NAA38, NAAA, NAB2, NACAD, NACC1, NAF1, NAPA, NAPSA, NAT16, NAXE, NBEAL2, NCALD, NCKAP5L, NDST2, NDUFA11, NDUFA2, NDUFA3, NDUFA5, NDUFA6, NDUFA7, NDUFA8, NDUFA9, NDUFAB1, NDUFAF5, NDUFB2, NDUFB5, NDUFB6, NDUFB8, NDUFC1, NDUFC2, NDUFS2, NDUFS3, NDUFS4, NDUFS6, NDUFS8, NDUFV1, NEDD4, NEDD9, NEK4, NEMP2, NFATC1, NFE2, NFE2L1, NHSL3, NINL, NIPA2, NKPD1, NLGN3, NLRC5, NLRP6, NMUR2, NOS3, NOVA2, NOX4, NPAS2, NPAS3, NPM3, NPTX2, NPY1R, NR1D1, NR2F1, NR2F2, NR4A1, NR4A3, NR6A1, NRF1, NRG2, NRIP3, NRSN2, NSMCE2, NTN4, NTN5, NTNG2, NUDT11, NUDT16L1, NUDT22, NUDT4, NUDT7, NUDT8, NUMBL, NUP153, NUP62CL, NUPR2, NUTF2, NXPE4, NXPH1, NYNRIN, ODAD2, ODC1, OGFOD3, OLA1, OMA1, OPA3, ORAI2, OST4, OTUB2, OTUD1, OTUD7A, OTULINL, OXLD1, P2RX4, P2RY14, P2RY2, PADI1, PAOX, PAPLN, PAPSS2, PARD6A, PARM1, PATL2, PATZ1, PAX6, PBX2, PCBD2, PCBP3, PCDH17, PCDH19, PCED1A, PCGF5, PCMTD2, PCSK6, PCYT2, PDE10A, PDE2A, PDE4C, PDE6G, PDE6H, PDHB, PDK4, PDLIM1, PDZD4, PDZD7, PEBP1, PECAM1, PECR, PELI3, PENK, PEX2, PFKFB2, PFN1, PFN4, PGGHG, PGLS, PGLYRP1, PGM2L1, PGP, PGS1, PHACTR1, PHF13, PHF19, PHF23, PHLDB1, PIGB, PIGP, PIH1D2, PIK3IP1, PIK3R6, PIR, PISD, PIWIL3, PJVK, PKD1, PKD2L1, PLAU, PLAUR, PLCL2, PLD3, PLEC, PLEKHG3, PLEKHG5, PLEKHH2, PLG, PLK2, PLOD1, PLS3, PLVAP, PLXNA3, PLXNA4, PMPCA, PNOC, PODXL, POLR3H, POMGNT2, POU2AF3, POU6F1, POU6F2, PPFIA4, PPIL1, PPM1J, PPP1R16B, PPP1R3D, PPP1R3G, PPP1R9A, PPP2R1B, PPP2R3A, PPRC1, PRADC1, PRDM16, PRDM4, PRDM8, PRDX1, PRELID2, PRMT6, PRR29, PRRG3, PRSS12, PRSS23, PRTFDC1, PSCA, PSMA3, PSMB2, PSMB5, PSMD14, PSPC1, PSRC1, PTAFR, PTCH1, PTCRA, PTDSS1, PTGES2, PTGIR, PTGR3, PTGS2, PTK2B, PTPN3, PTPN5, PTPRD, PTPRN2, PTRH2, PTS, PVR, PYCR1, RAB26, RAB35, RAB36, RAB4B, RAB5IF, RAB6B, RAI1, RAI2, RALGDS, RAPGEF5, RARG, RASAL1, RASD1, RASGEF1B, RASGEF1C, RASL10A, RASL10B, RASSF1, RBAK, RBM15B, RBM41, RBMXL2, RBPJL, RCBTB2, RCN1, RELL1, RESF1, REXO5, RFTN1, RFX1, RGN, RGS11, RGS16, RGS6, RHBDD1, RHBDF2, RHEX, RHOB, RILPL1, RIN3, RINL, RIPOR1, RMND1, RNASEK, RNF122, RNF19B, RPH3AL, RPN2, RRAGB, RRBP1, RSPH14, RSPH9, RSPO3, RSRC1, RTN4IP1, RUFY3, RUNX2, S100A6, S100A8, S100A9, S100G, S1PR1, S1PR5, SACK1D, SAMD1, SAMD5, SAMM50, SAMTOR, SARDH, SART3, SASH1, SAXO6, SAYSD1, SCCPDH, SCN8A, SCP2, SCUBE1, SDF2L1, SDHAF4, SDHC, SEC11C, SEC14L4, SEC22C, SELENON, SELL, SELP, SEMA6A, SEMA6C, SEPHS1, SERF2, SERPINA5, SERTM1, SESN1, SF1, SFMBT1, SFTPB, SFXN2, SFXN4, SGCB, SGSM1, SH2D3C, SH2D4B, SH3BGRL, SH3BP4, SH3GL2, SHISAL1, SHROOM1, SHROOM3, SIDT1, SIDT2, SIGMAR1, SIK1, SIL1, SIN3A, SIPA1L1, SKI, SKIC8, SLC18A2, SLC1A3, SLC22A23, SLC22A3, SLC22A4, SLC22A5, SLC24A5, SLC25A27, SLC25A4, SLC25A45, SLC26A11, SLC29A1, SLC2A3, SLC35B1, SLC35F5, SLC38A12, SLC39A1, SLC39A11, SLC41A1, SLC43A1, SLC4A9, SLC5A10, SLC5A5, SLC68A1, SLC6A12, SLC6A17, SLC7A1, SLC7A3, SLC9A7, SLC9B2, SLCO2B1, SLFNL1, SMAD6, SMAD7, SMARCA1, SMARCD2, SMC1B, SMIM10L1, SMIM17, SMIM26, SMIM30, SMIM33, SMO, SNAI1, SNAP29, SNCAIP, SNX19, SNX25, SNX29, SOAT2, SOCS3, SOX17, SPATA1, SPESP1, SPG7, SPICE1, SPNS2, SPON1, SPRED3, SPTAN1, SPTBN5, SPTSSA, SRCIN1, SRGAP2, SRPX, SSBP4, SSH3, SSU72, SSUH2, ST3GAL1, ST6GAL2, STAT6, STK17B, STK38, STMN4, STMP1, STUM, SUCLG1, SUCLG2, SUDS3, SUMO3, SVIL, SVIP, SWAP70, SYNE3, SYT15, SYT3, SYT5, SYTL1, TALDO1, TAP1, TAP2, TBATA, TBC1D30, TBP, TC2N, TCEAL2, TDO2, TDRD10, TEAD3, TEK, TEKT3, TENT5C, TEX9, TFB1M, TFEB, TFR2, TGIF1, TGIF2, TGM2, TGM5, THAP10, THAP4, THBD, THBS1, THBS2, THBS4, THEM5, THOP1, THPO, THSD1, THSD7A, TICAM1, TIE1, TIMELESS, TIMM13, TIMM17B, TJP2, TLCD5, TLE4, TLR10, TLR4, TLR6, TMC4, TMCO2, TMEM100, TMEM107, TMEM108, TMEM132E, TMEM145, TMEM147, TMEM154, TMEM200B, TMEM205, TMEM231, TMEM238, TMEM253, TMEM255B, TMEM256, TMEM258, TMEM37, TMEM43, TMEM60, TMEM69, TMEM91, TMIGD3, TMPRSS6, TMT1B, TMX2, TNFAIP8, TNFRSF1A, TNFRSF6B, TNFRSF9, TNFSF13, TNS1, TNS3, TNS4, TOMM20L, TOMM6, TP53, TP53INP2, TPH2, TPI1, TRAF1, TRAP1, TRAPPC2, TRAPPC3L, TRAPPC5, TREX1, TRHDE, TRIAP1, TRIB1, TRIB3, TRIM14, TRIM27, TRIM3, TRIM69, TRMT10C, TRMT9B, TRPM2, TSPAN12, TSTD3P, TTC33, TTC36, TTC39C, TTC7A, TTF2, TTI1, TTLL1, TXN, TXN2, TXNL4B, TYR, TZMP1, UBB, UBE2D4, UBE2L3, UBE2M, UBQLN4, UCHL3, UCN, UGDH, UHRF2, UMAD1, UNC13B, UNG, UNK, UNKL, UQCC5, USP2, USP43, USP48, USP50, VASH1, VAT1, VDAC3, VEGFA, VEGFD, VEPH1, VKORC1, VOPP1, VPS25, VSIR, VWA3B, VWF, WASHC3, WDR31, WDR35, WDR44, WDR6, WDR62, WDR83OS, WFIKKN1, WSB1, WSCD1, XBP1, XPNPEP3, XRN2, YKT6, YPEL1, YTHDC1, ZAN, ZBTB21, ZBTB34, ZC2HC1B, ZC2HC1C, ZC3H12A, ZCCHC18, ZDHHC12, ZDHHC23, ZDHHC4, ZDHHC9, ZFP62, ZFPM1, ZHX2, ZIC2, ZIC4, ZMAT5, ZMIZ2, ZNF165, ZNF219, ZNF331, ZNF385A, ZNF395, ZNF568, ZNF569, ZNF575, ZNF613, ZNF619, ZNF623, ZNF74, ZP2, ZRANB2, ZSCAN31, ZSWIM1
Column: 42003_2023_4523_MOESM3_ESM.xlsx-D30-Unnamed_2
Caption: Across all 250 adipose tissue samples, a total of **1**  Supplementary Data 1-45

Genes (146): ABCD2, ACER3, ACSL5, ADARB1, ADCY6, ADGRG7, ADIG, ADIPOQ, ADORA1, AGPAT3, ALDH1L1, ALDH9A1, ALDOC, ANKRD6, ANXA5, AOPEP, APCDD1, ARHGDIB, AUTS2, B3GALNT1, B4GAT1, BAG3, BCL2A1, BCO2, BMP5, BMPER, CAT, CAV2, CCND1, CFAP251, CIART, CLYBL, CNN2, COL4A1, COQ8A, CPZ, CSRP2, CUX1, DGKI, DSTN, EBF1, ECHDC3, ESYT1, ETNPPL, EXTL1, FAM53B, FBXW8, FEZ1, FGGY, FITM2, FKBP10, FRMD1, FURIN, FZD4, GHR, GNAI1, GNG2, GNGT2, GPC6, GPD2, GRIN3A, HADH, HADHB, HCAR1, HDHD2, HHAT, HSD17B4, HSDL2, HSPA12A, IKBKE, IQSEC1, KAT2B, KCNIP2, LDAH, LIPE, LPAR3, LPIN2, LRRC39, MAOA, MAOB, MARK1, MCAM, MFNG, MGST1, MLLT11, MPP1, MTARC2, MTURN, MYBPH, MYL9, NALCN, NDP, NHERF1, NMI, NPR1, NPR3, NR2E1, PCCB, PCDH9, PDE1A, PDE3B, PDE4A, PDLIM4, PDP2, PEX19, PGM3, PHLDA1, PLOD3, PMEPA1, PPIP5K1, PPM1L, PRR5L, PRX, PRXL2A, PTGER3, PTMA, QKI, RARB, REEP5, RIC3, RRAD, RTKN, SEMA4F, SLC16A2, SLC25A25, SORCS2, SOX5, SPARC, STMN2, SUN2, SYN2, TBC1D16, TLN2, TMBIM6, TNK2, TOE1, TOMM34, TPM2, TTYH2, USP19, VKORC1L1, WARS1, ZBED8, ZBTB7B, ZDHHC2, ZNF202
Column: 42003_2023_4523_MOESM3_ESM.xlsx-D30-Unnamed_3
Caption: Across all 250 adipose tissue samples, a total of **1**  Supplementary Data 1-45

Paper: PMC9908986 (part 12 of 13)
